Source: Rummagene, which extracts columns of genes from supplementary tables. Genes are given as human symbols even where the study used another organism, and not in the table's order.

Genes (21): SPTA1, ANXA10, SCG5, HNRNPK, AFP, KRT14, CYP4F11, OSGIN1, CXCL14, HMOX1, RASGRP3, SHISA2, FTH1, PDLIM1, RNPS1, AKR1C2, PANX2, CNTN1, SPP1, SPRR2D, AKR1B10
Column: 10020_2022_470_MOESM2_ESM.xls-2_3_4_-THC_vs_CTRL-TargetID
Caption: In order to determine if **2**  Additional file 2: Table S2. Microarray data

Genes (530): TUBD1, IFT74, RBBP7, CYP51A1, PMS1, SF3B6, PCNA, DEK, PSMC6, MSMO1, ZNF521, SMARCA1, TATDN1, CASP6, PRKAR1A, SYAP1, UBE4A, TDP2, CNIH4, YWHAG, KRT14, NR2C1, ZNF280D, MRPL48, DUSP11, ETS1, TRIM51, KDM3A, DNAJC10, NUP54, ARL6IP1, SEMA3C, CPE, CCDC90B, SAMD8, ANP32A, SNX7, TAF1D, BNIP3L, CRYGS, PAGE2B, LIN7C, JAZF1, TSPAN13, MGP, NDUFAB1, RNPS1, PLOD2, KTN1, DAPP1, SMAD7, ZBTB11, CLEC2D, SHCBP1, MTMR6, SAR1A, ATMIN, ALDH1B1, DNMT3B, SLC25A51, SUMO2, AMY1C, SMN1, PNPLA8, MAGEB2, MNAT1, VWA8, PPCS, NOL8, TUBA3D, ZNF23, MYSM1, NPFFR2, SORD, TOGARAM1, SLBP, NDC80, LUM, ATP1B3, OTOF, MAP4K5, YY1, HAT1, P4HA1, TRMT10C, LRR1, CCNH, TXNL1, HACD4, CAPZA1, OSTC, RTN4, DCAF6, RHBDL2, VPS37A, CNBP, NEFH, TIA1, TXNDC5, DBR1, AKTIP, DNAJB4, TBC1D9, TMEM154, HK2, PCGF6, PTPN2, HNRNPC, RALY, MAGEA4, RECQL, LSM6, LCOR, ATF1, PTBP2, BOLA2, PPP3CA, FBXO30, TIPRL, RFK, HSPA1A, TXNDC9, PRPF18, ERCC1, MRPL1, DNM1L, SLC71A1, SERTAD3, NXT2, DICER1, IP6K2, ADSS2, CCNB1, PHF3, U2AF1, DDX52, TOPBP1, MSTO1, UFM1, PRB2, NLRP8, ASCC3, RIOX2, NR1D2, UBA6, GPBP1, NME7, NFX1, HSPE1, ID2, CORO1C, SP8, PRKCI, CCT6A, KLHL2, FZD6, FUT8, PLAGL1, WLS, USP49, DBI, RPN2, ECHDC1, UQCRH, MBD3L2, RAMAC, APOD, PPP2R3C, TIAL1, PEDS1-UBE2V1, ELOVL5, ANKRD27, PERP, RHOB, ABCC4, CASP2, MYO1B, SNX24, NMI, ZFP36L1, TMEM98, IDS, EIF3M, GMNN, SS18, ELK4, SUMO1, TPRKB, IER3IP1, ZNF608, LIFR, SACM1L, MIGA1, KCNK1, CD164, LSM5, CIAO2A, MAK16, RANBP1, CD7, TNFSF14, CAT, TUBA4A, TIMM8A, NAA50, NUDCD2, GGH, SAP30L, TFG, ICA1, ROBO1, GET1, PTMA, PHLDB2, ILK, TMEM106B, CFAP74, ZNF644, ZNF226, COPE, EIF1AX, ADD3, SLC38A2, MCRS1, CTSL, MAN2B2, SNAP23, CDK2, DHRS2, EIF4E, ACADVL, USP8, RGPD8, NCF2, TPST2, TOP1MT, ZNF331, ALDH5A1, PAK1IP1, FASTKD4, ZSCAN4, PKN2, TRIM48, ZBTB8A, CRYBA4, ERGIC2, VPS26A, UQCRC2, NAP1L1, SAP30, FBXO38, EED, ALCAM, PTGES3, HSPA13, LYPD1, MCTS1, ATXN1, APOBEC3B, HMGB2, SPAST, MEX3C, PHF20L1, GNA13, DCP1B, DDX20, PIK3CA, FKBP3, CNOT8, ANKRD1, ZHX1, FYTTD1, DDX17, RTN3, ACOT2, CDO1, EEF1D, TSC22D1, LEPR, HMGB1, PM20D2, MND1, HM13, MRPL15, HNRNPLL, SMARCA5, YIPF5, HDGFL3, MBNL2, AMY1A, GABBR2, CELF1, NAE1, ATP2B1, PRKDC, PRAMEF9, HECA, RPS28, CUL4A, CHAC2, TMEM45A, RBM34, PAPSS1, SLC38A6, TRIM36, ZNF486, RPL23, CDKN1B, XPO4, MTF2, ALKBH1, CMPK1, OTUD6B, UAP1, ARPP19, LAMB1, CALD1, ZNF703, SP3, SNX10, PREPL, HOXA10, PDP1, CD68, HPSE, NUDT15, GPATCH4, IMMT, CCDC91, SLC3A2, STARD4, KRT18, PADI4, NUCB2, MAPK9, SEC24D, CLK1, FAIM, C1GALT1, UGP2, RBBP4, GALNT1, RBBP6, MSH2, HIF1A, MSMB, LTBP1, DCAF13, HNRNPK, RPL14, ZNF223, GPR87, MLF1, RPL37A, UTP3, MRPL19, GLRX2, CDK11B, ZFP1, MED7, HSPA4, ST13, TRIP12, CDC42SE2, TUBE1, DEPDC1B, SACS, USP33, ACTG1, NMD3, RUMY1, TUSC3, ISCA1, MCM7, PNMA3, KPNA2, PRMT1, WSB1, KLF5, ACTR3, PPP1R12A, CDC5L, BLVRB, CBX1, PRAMEF4, WSB2, NDUFB10, HEBP2, RRM2B, CLIC4, TH, GOLGB1, ALG5, RPL9, IL17RD, GKAP1, RIDA, MAPKAPK5, SREK1, ITGA6, PLA2G4A, MAD2L1, SEC11C, FBXO5, RABL2A, TSN, TUBB, ZNF14, CRYBB2, HAPLN1, SPAG1, ARMCX1, CAST, FRG1, MTPN, SRSF11, DNAJC1, SPATA7, BRWD3, CLIC3, CTHRC1, PSMA3, ME1, B3GNT5, RNF25, MAGEA2, EXOSC10, RAB33B, ZWILCH, OXT, VRK3, OSBPL8, PPP2CB, MTDH, KLF10, HIGD1A, PMAIP1, GTF2H1, TAF9, GOLT1B, PABPC1, LARP4, COPS2, IDI1, HNRNPH2, CYRIB, RBM4, TSC22D2, VRK2, AZIN1, ETAA1, RAD21, ZNF682, BTG3, EXOSC9, SBDS, EPS8, ATP11B, CLTC, CKAP2, RFPL4B, TRIM2, BUB3, UBLCP1, NEK2, NUDT10, DHFR2, TCEAL9, TSLIG3A, NUF2, LUC7L3, PHF23, GPR19, G3BP1, RPLP1, SP4, SLK, NEDD9, XRN2, GABARAPL2, RASSF1, COG3, WDR1, ZNF146, FANCI, MED21, DTWD2, NNT, TAGLN2, YES1, PMP22, FAHD2A, MED1, FABP5, MRPL47, MYADM, CSRP3, SMC3, FAM76A, IBTK, DMC1, SLC12A2, ARFGEF1, TSC1, MYC, TWF1, ECI2, KRT19, ME2, LEP, NPTN, PRKRA, ARPC5, CCBE1, SLC25A13, NOMO2, RBM24, MINPP1, CHPT1, TCP1, ERP29, PRAMEF1, PLEKHA5, STRIP2, ARPC1B, EPB41L2, ZNF658, LACTB, SAV1, CT45A1
Column: 10020_2022_470_MOESM2_ESM.xls-E2_vs_CTRL-TargetID
Caption: In order to determine if **2**  Additional file 2: Table S2. Microarray data

Genes (915): RPN2, CAT, BMP7, PTPRU, TUSC3, KIR2DL3, ID2, RFPL1, COL24A1, FABP5, DUX4, PHF3, CHD4, CRYAB, BLVRB, MSRB3, DYNC1I1, RFPL2, FAM43A, KRT9, UNC5A, ANKRD1, MYL2, BABAM2, LRR1, FST, SLCO2B1, YY1, CPN2, CRYBA4, COL1A1, HAPLN1, PRKX, ADAMTS1, SLC16A2, SLC30A1, CDH26, NUDCD2, GALNT16, FRG1, NUF2, PTCH1, LCOR, ATP4A, EPHA5, PHLDA1, CAPZA1, PHF20L1, PRMT1, SLBP, CT45A1, DCBLD1, U2AF1, KRT19, NFX1, MRPL48, ZFAND1, CNIH3, CCIN, DAG1, CHPT1, FGF9, KCNG3, COL6A3, AKTIP, TBX3, RASGRF1, TUBE1, BHLHE41, MXRA8, ADRA1B, CHAC2, PPP1R14B, PRKCA, ADI1, MAP4K5, FANCI, TRIM51, CLIC3, RAMAC, PLAU, RBBP6, CNN1, FTCD, NOG, MTFP1, TTYH1, CALD1, HAMP, PRICKLE2, TRIP12, PNPLA8, SLC25A51, ST13, WSB2, OXT, FBXW10B, CRYGS, MBNL2, ERCC2, DNAJB4, SAP30, SH3PXD2A, PAPSS2, DNAH3, HOXD11, ISG20, PNMA3, ITGA9, C1QTNF1, PMAIP1, MGP, CYRIB, EAF1, VPS37A, CFD, NOL8, SEMA3A, PALLD, COPS2, TRIM64, TNFRSF9, KRT18, PRICKLE1, CKM, CYP4F11, RGS10, ACSL5, TET1, FOXS1, NES, MINPP1, ALPP, TFG, RUNX2, SLC38A6, CCT6A, SRSF11, FTO, SERPINH1, CNBP, ILK, TH, RASGRP3, TM2D1, CYP46A1, FRMD6, MYL10, ATP11B, CDH23, CMTM3, GABRR1, MAPK9, PTH1R, ADGRG5, CFAP74, ANP32A, ARL6IP1, ZNHIT3, SOX9, SPAG1, CASP4, TMEM131L, HACD4, TFPI, TIA1, SUMO1, HNRNPC, IGFL3, PRAMEF1, METRNL, RPLP1, TCF4, FKBP3, LGR4, OTOF, SLC35F3, ASNS, RPSA, UBLCP1, RABL2A, KLRC3, FGF1, NDST1, IGFBP5, PRAMEF10, SAR1A, ERGIC2, GTF2H1, NDUFAB1, CPA4, HRG, PIEZO2, COL4A2, DDHD1, ITGB5, GREB1, POLDIP3, KRT14, HIF1A, CHST3, SP3, MUC1, PRB2, NXN, CACNB4, GPER1, TSPYL4, CAD, TJP3, MYH7, WSB1, CCDC91, S100A4, CGB5, LYPD1, P4HA1, CD163L1, F2R, CCNA1, KCNF1, RNPS1, YES1, HFE, NUCB2, SLC16A3, IL24, RNF150, PRAMEF6, MIGA1, CAST, ZNF23, GGH, DUSP1, HPSE, RBMS3, HSD17B11, MSH2, IRX4, SPATA7, ZNRF3, PRR4, SCARA3, RALGPS2, PRAMEF2, CDC5L, DUX5, TFRC, HDAC4, VRK2, S100A2, TXNDC9, MAK16, CLUL1, CEBPD, SMARCA5, HPS4, ALOXE3, NEK2, KLRC2, PRKACB, NIN, REG3G, GPRC5A, PSMC6, MYOT, GCNT1, GPATCH4, RHBDL2, RFPL4B, HES4, ABCA3, ICA1, KRT72, CCL3, GCGR, VDR, ECI2, DCAF6, GOLGB1, CCDC3, CMPK1, RUNDC3B, IRF2BP2, CAV1, ENC1, CDK14, YWHAG, RUNX1, KBTBD11, NCF2, CCL3L3, GNA13, BOLA2, MNAT1, PRKAR1A, HSPB8, HSPA6, NEFL, MYC, DACT1, HMGB2, RPS3A, PDLIM3, AMOT, PLPP2, CASP6, DBNDD1, WNT5B, SNX10, DHRS2, PCED1B, LSM5, SLC8B1, IL13RA2, GFPT2, PDLIM7, B4GALT1, CAMK1, NCKAP5, HOXD10, KCNIP1, XRN2, PGM5, SLC6A4, TGFB3, KPNA2, ABCA4, COG3, TPST2, HECA, PDZD2, MAFF, GRAMD1C, ZNF268, AKAP1, MPC1, THOC3, DCPS, EIF1B, RBM24, FAHD2A, EXT2, RNF24, TCEAL9, TCEA3, PPIB, GABBR2, MAP7D2, PPCS, TMT1B, KRCC1, CNTN1, THBS1, DRC9, SCNN1A, ASS1, UQCRH, HSPA4, MTDH, SORT1, FAM110D, PRAMEF9, ZWILCH, SACM1L, CA11, BEST1, GALNT1, TSC22D1, TOGARAM1, PLEKHH1, TRMT10C, SYNPO2L, ENPP2, TMEM45A, NEFH, ATP1B3, ACOT7, NTF3, ARHGAP18, SF3B6, UFM1, ZCCHC14, ITPR1, IFRD1, SH3GL3, CD300C, DDX52, AMTN, NCOA1, RNF217, HNRNPLL, NF2, PPP2CB, CLCNKA, DCHS2, CLIC4, RNF25, KIR2DL4, S100A16, SREBF1, CAMK2G, LRIG1, GCH1, MANEAL, ANXA8, DNAJC10, IBTK, CNTNAP2, HNRNPH2, YTHDC1, PLEKHA5, KIAA1210, ARFGEF1, CYP51A1, BMF, SMN1, TMPRSS3, OLFML2A, SGSH, SLC71A1, FYTTD1, SNX24, GKAP1, ALG5, IL17RB, SRM, H1-2, CFAP36, JADE2, MAP3K5, LAIR2, FGD5, PAPSS1, FZD6, FCRLA, ZNF223, PDK4, AMY1C, PTMA, MAPKAPK5, KMT2A, LY96, LILRB5, PERP, SFRP4, PDGFRA, RTN3, DDX17, ECT2, COL17A1, NLRP2, SEC24D, HPCAL1, ATF1, UBASH3B, TATDN1, CXXC5, TYRP1, NOTCH3, PCGF6, VWF, SAV1, AKR1C3, NMI, FOXA1, NR2C1, ST7L, TGFBI, PTP4A3, PDZK1, ADAMTSL5, SMARCA1, PTGER3, BNIP3L, DNM1L, ABHD5, MED1, SLC25A42, DCAF13, FUNDC1, MN1, GCNT3, CMTM7, NDUFB10, PLA2G4C, KANK4, ZNF467, MYO1C, FBXO17, TARS1, NGEF, NEDD4, HSPE1, UBA6, MAGEB2, UBD, C1GALT1, PSMD14, F13A1, KRT75, KRT13, SYAP1, NAA50, BCAT2, RUMY1, TGFA, CNN2, TBC1D9, CREM, CD68, TRAPPC6B, KRT17, FCGBP, ARL6, ZXDA, TWF1, CYFIP2, SNAP23, NONO, MOCS1, TRIM36, ZNF703, FAP, TGFB2, COL18A1, ZXDB, HDGFL3, CUL4A, MTARC1, S1PR5, GPX1, DAPP1, ZNF680, STEAP3, NFIL3, MRPL47, BRWD3, MRPS18B, ZBTB11, LBH, NPFFR2, AFP, PLA2G4A, STRIP2, CCBE1, TNFSF14, REL, MYT1, ZHX1, USP49, JSRP1, FAM20C, LRRC4C, RGS20, ETS1, OSGIN1, DBI, BTG3, SEMA3B, MRAS, KREMEN2, ADORA2B, GUCY1A2, RNPC3, PADI4, EIF1AX, PPP1R12A, ECHDC1, TXNRD2, MMP12, PCNA, TCEA1, MTHFD1, TENT5A, PREPL, PRKAA2, SERTAD4, CKAP2, CDO1, KCNK6, PPP2R3C, OPRL1, ECM2, DNTT, TBL3, OLFM1, PDE4C, RIDA, SMAD6, TM4SF19, AK1, FBXO38, ABCC3, RPS28, TIAM2, EXOSC10, NDC80, PIR, OSBPL9, LOXL1, ZNF280D, MTMR6, CHST6, TXNL1, TMEM154, DNAJC1, NUDT10, PRAMEF4, FGR, HIP1, CCNH, UBE4A, SAMD8, PXYLP1, GBP2, IPO4, ZP3, HSPA1A, RAD21, ACKR3, ST3GAL5, SBDS, ABLIM1, IER3IP1, TUBD1, HSF2BP, PABPC1, COL12A1, SNRPN, CCDC90B, PMEPA1, TAF1D, CGNL1, PLOD2, CCDC62, LEMD1, CPNE1, L3MBTL3, SLC45A3, CTCF, DNAL1, FXYD6, TUBA3D, HSPA13, MAD1L1, NLRP3, CAPN12, MXD1, MTF2, ARMCX1, MAD2L1, MLF1, MED7, LUC7L3, TRPM2, RSPH3, GPBP1, RECQL, DUSP11, DMC1, IDS, PRPF18, GRB10, NLRP8, ZNF226, MCM7, CD164, EPS8, RAET1L, TM9SF2, TGM2, MBD3L2, S100A9, CYP1A2, VASN, PRAMEF5, TRIM48, CCN4, ATF4, TNS3, PRKRA, HIPK2, FHOD3, RGMA, RASL11B, NPR2, NR1D2, ABCC9, KRT73, ZFP36, LRG1, TSNARE1, ANKRA2, NXT2, AMY1A, ZNF682, BIRC3, TOPBP1, RHOJ, PLEKHG4, CA12, HEBP2, KIF21A, KLRD1, CNIH4, RGCC, COL8A1, RAB33B, TAF9, CST1, MRPL19, KTN1, ABLIM3, AHNAK, NPTN, ETAA1, SMOC1, OSBPL10, MCTS1, RFNG, RPL9, EXOSC5, ARL14, HAT1, DNAJA4, FAM90A1, PLAT, FAIM, GCOM1, ZNF14, CD7, RFXANK, LPAR5, KANK2, OTOS, WAC, TIMP3, ZNF486, ISCA1, FUT8, SEMA3E, PAGE2B, IDI1, NUDT15, USP8, SLC27A2, CACNA2D2, ETS2, RBM34, GRK5, GLRX2, LRRC17, MEX3B, ANXA10, OAT, TTYH2, OTUD6B, LEP, AIM2, TPM1, PCDH18, MB, ZNF140, TNC, SYNGR1, HAVCR2, RASGRP1, SERINC2, FBXO30, AKR1B10, SS18, TP53TG3, PSMA3, COMTD1, CDK11A, CDKN1B, MEX3C, FTH1, APOD, TRIB2, SETBP1, OSTC, PRAMEF7, CHMP4C, TLCD3A, GSN, NPLOC4, PTS, ACER2, JPH3, SAP30L, TACC2, PTGES3, PANX2, ATP6V1C1, CNOT8, OLFML3, KDSR, LONRF2, NUP54, EID3, GMNN, RBBP4, FBXO5, BUB3, ALPG, MOB3B, NSG1, ME1, SLC2A14, TCP1, ACOX2, IL17RD, ZSCAN4, LGR5, DPEP3, DHRS9, CAMK1D, ATP6V1C2, HBA2, SHCBP1, ZNF165, CLK1, YIPF4, DDX59, HOXA10, TFIP11, ARPC5, CORO2B, DTWD2, UTP3, CDK2, RET, SLN, CHCHD7, ERBIN, HIGD1A, PLCH2, ITGA11, SERPINE1, SMAD7, ROR1, SUMO2, SPOCD1, NEDD9, CA2, G3BP1, ERBB2, LTBP1, SLC12A2, RPL23, RENBP, HYAL1, EED, GABARAPL2, TSPAN13, ATOSA, HLA-A, TNFAIP6, STRA6, AZIN1, PKIB, DEFB1, ANO1, TPM3, PDLIM1, SERINC3, RTN4, LPL, LMCD1, CARS1, ADAMTS6, SEC11C, TUBB, COL9A2, KSR1, PAK1IP1, CLTC, TAGLN2, MSMB, DCP1B, TIAL1, TMOD1, MATN1, SOSTDC1, SPAST, NMD3, SORD, RFPL3, LGALS8, MRPL15, TSLIG3A, ACTR3, KRT74, HEY1, SERPINA1, PLAGL1, ARPP19, YIPF5, VPS26A, RPL37A, DENND2B, EIF3M, AFAP1, IFT74, GAS1, CILP, STING1, ATP8B3, STX10, PLAUR, GLI2, SPTA1, OGFRL1
Column: 10020_2022_470_MOESM2_ESM.xls-E2_and_2_3_4_-THC_vs_CTRL-TargetID
Caption: In order to determine if **2**  Additional file 2: Table S2. Microarray data

Genes (358): CRYBA4, CCNH, COPS2, EIF1AX, ETAA1, ISCA1, TSC22D1, TH, CCDC91, ZWILCH, NUDT10, MSH2, VPS37A, CYRIB, RIDA, SMARCA1, ZNF486, AZIN1, SS18, TIAL1, NUF2, PPP2CB, PNPLA8, GPBP1, TWF1, CMPK1, UBE4A, ZHX1, COG3, NFX1, ATP11B, IDS, HAT1, PNMA3, DDX17, FBXO38, RPL9, RAB33B, C1GALT1, MTF2, GOLGB1, FRG1, KPNA2, PAK1IP1, RNF25, LCOR, MBNL2, UQCRH, SEC11C, KTN1, TUBD1, DNM1L, ME1, PAGE2B, PLEKHA5, FABP5, PRPF18, NOL8, EIF3M, YWHAG, CDO1, PCGF6, WSB2, ZNF280D, USP8, PLA2G4A, PERP, CLTC, TRIP12, TAGLN2, UBLCP1, SUMO2, G3BP1, FYTTD1, RUMY1, MINPP1, PLOD2, RTN4, KRT18, MNAT1, OTUD6B, SAMD8, PLAGL1, PSMC6, LUC7L3, SAP30L, RBM34, WSB1, DNAJB4, PRAMEF1, CNIH4, TOGARAM1, VRK2, CKAP2, IL17RD, YY1, NUCB2, MGP, NDUFAB1, ILK, HECA, MBD3L2, CCBE1, DTWD2, ZNF23, RHBDL2, TSLIG3A, TCP1, GLRX2, GMNN, CDKN1B, MTDH, LTBP1, PHF20L1, SRSF11, LEP, SHCBP1, UFM1, MAD2L1, PPP1R12A, CNBP, BNIP3L, TUBE1, FBXO30, ZNF226, SF3B6, HSPA13, SLC25A51, MEX3C, XRN2, PABPC1, FAHD2A, IDI1, CCT6A, TAF1D, GALNT1, RPLP1, DCP1B, PMAIP1, ARFGEF1, SAV1, PHF3, HEBP2, ECHDC1, TBC1D9, ZSCAN4, SBDS, PAPSS1, TOPBP1, ARL6IP1, HNRNPC, PRMT1, TRIM51, GGH, NMD3, RTN3, DNAJC1, MED1, MAPKAPK5, SMARCA5, TUBA3D, FANCI, ERGIC2, GABARAPL2, NEK2, ANKRD1, RECQL, CT45A1, HOXA10, SLC71A1, DCAF6, SLC38A6, CLIC3, PRB2, FKBP3, SYAP1, MRPL48, RPN2, CDK2, OSTC, GKAP1, RPL37A, CHAC2, FAIM, MSMB, GPATCH4, LSM5, FZD6, CAPZA1, HDGFL3, RABL2A, EED, DMC1, CUL4A, CYP51A1, EPS8, MAGEB2, MCM7, DBI, RAD21, ARPP19, HSPA4, HNRNPH2, IER3IP1, YES1, DCAF13, CLK1, NPTN, HACD4, TATDN1, RNPS1, ZNF682, TMEM154, PSMA3, MTMR6, ANP32A, CNOT8, OTOF, MRPL15, ACTR3, PPP2R3C, ARPC5, CD68, APOD, KRT19, CAT, ID2, LRR1, HIF1A, STRIP2, ECI2, HSPE1, TCEAL9, PPCS, NUDCD2, PRKAR1A, EXOSC10, BUB3, ZNF223, UBA6, RBBP4, DHRS2, FBXO5, GTF2H1, BTG3, CD7, SPAG1, TFG, KRT14, YIPF5, SACM1L, RAMAC, MLF1, BLVRB, TSPAN13, ARMCX1, AKTIP, CCDC90B, NDC80, HSPA1A, MIGA1, MRPL47, TNFSF14, ZNF703, ETS1, ATP1B3, RPL23, UTP3, ZBTB11, ST13, PADI4, U2AF1, CD164, CAST, SNX24, NLRP8, TPST2, NPFFR2, NUP54, IFT74, MAP4K5, VPS26A, CFAP74, RPS28, TRMT10C, NXT2, TXNDC9, PREPL, RBBP6, ZNF14, TAF9, RFPL4B, CASP6, PRAMEF9, SPATA7, TIA1, CDC5L, MED7, PCNA, BRWD3, SMAD7, SAR1A, HIGD1A, SAP30, NR2C1, PRKRA, NDUFB10, HPSE, TRIM48, TRIM36, TXNL1, AMY1A, NCF2, NMI, SUMO1, NEFH, SNX10, CLIC4, SLBP, IBTK, SLC12A2, DNAJC10, OXT, TUBB, P4HA1, MCTS1, SP3, SPAST, FUT8, RBM24, GABBR2, DDX52, PTGES3, MYC, NR1D2, SNAP23, ALG5, SEC24D, CRYGS, ICA1, GNA13, USP49, NUDT15, AMY1C, SMN1, MRPL19, MAK16, NAA50, CHPT1, DAPP1, HNRNPLL, BOLA2, PRAMEF4, ATF1, DUSP11, TUSC3, PTMA, HMGB2
Column: 10020_2022_470_MOESM2_ESM.xls-Common_Genes-TargetID
Caption: In order to determine if **2**  Additional file 2: Table S2. Microarray data

Genes (569): RENBP, CHCHD7, ERBIN, SOX9, TGFB3, CPA4, LMCD1, MAD1L1, CA11, CNN1, CDK14, OAT, PHLDA1, AMTN, CCDC62, IL17RB, IFRD1, ADAMTS1, KANK2, COL17A1, FRMD6, ALOXE3, PLAT, RFXANK, NSG1, SOSTDC1, ITGA9, SREBF1, FTH1, KIF21A, OTOS, SEMA3B, CAD, PTPRU, RFPL3, CCDC3, OPRL1, SERINC2, ITPR1, RASL11B, DCHS2, NONO, ATP6V1C1, ANO1, S1PR5, GPER1, LILRB5, ACOT7, COL18A1, STX10, ZNF140, PRKCA, TSPYL4, HPCAL1, H1-2, IL24, ZFAND1, KDSR, ACOX2, HRG, GLI2, RNF217, SGSH, SERINC3, MANEAL, HYAL1, TCF4, TMPRSS3, KCNIP1, GCH1, NPLOC4, NES, LBH, LY96, FCRLA, JPH3, PLAUR, F13A1, AHNAK, MSRB3, HAPLN1, SYNPO2L, EXT2, KMT2A, ZXDB, TSNARE1, DENND2B, DYNC1I1, MEX3B, IL13RA2, HOXD11, RAET1L, S100A9, ASNS, KLRC2, PLAU, CNN2, KRT13, RET, CDH23, LRG1, ABHD5, LPAR5, HAVCR2, TJP3, CXXC5, SLC35F3, ARPP19, IGFL3, FGR, PTCH1, PRAMEF5, COL4A2, NOG, HSF2BP, TFIP11, KIR2DL3, SLN, TBX3, COL1A1, SEMA3E, ATP8B3, HDAC4, AKR1B10, ZNF680, LAIR2, DCBLD1, BEST1, CRYAB, SEMA3A, SMAD6, LGR5, HIPK2, HEY1, SORD, SCNN1A, AK1, OSGIN1, MN1, KRCC1, REL, ITGB5, PDZD2, FTCD, PLEKHH1, ADORA2B, RBM24, RPLP1, DPEP3, ACSL5, ZP3, SERPINH1, LRIG1, ARHGAP18, PMEPA1, AKR1C3, AMOT, KANK4, TTYH2, NTF3, FXYD6, MMP12, EAF1, BIRC3, CCIN, TNS3, SLC30A1, COL6A3, WAC, STING1, CEBPD, PAPSS2, CHST3, GREB1, PTS, OSBPL9, PIEZO2, MATN1, DNAL1, RFNG, PSMD14, GCOM1, PDZK1, TGFA, NGEF, MBD3L2, CCL3L3, UBD, TGFBI, FST, CFAP36, PLPP2, CLUL1, THBS1, CCNA1, PRKAA2, CACNA2D2, HIP1, IGFBP5, SLC45A3, SFRP4, ISG20, CYP4F11, CD300C, ABLIM3, GCNT1, DEFB1, TNC, LRRC4C, KCNF1, L3MBTL3, EID3, CNTNAP2, CTCF, DUSP1, TRPM2, FBXO17, OLFML3, ATP4A, NDST1, LPL, TP53TG3, RSPH3, CAMK2G, OGFRL1, REG3G, ABCA3, PRICKLE2, MYL2, KSR1, PPP1R14B, SLC2A14, ENPP2, CHPT1, CLCNKA, FAM20C, ATOSA, BCAT2, TNFRSF9, NEDD4, CST1, FAM90A1, GALNT16, FBXW10B, ZNF268, SLC16A3, PCDH18, RNF150, TENT5A, LEMD1, TXNRD2, FTO, TMEM45A, CD68, YIPF4, ALPG, ERCC2, ALPP, STEAP3, DUX4, TGFB2, VDR, DAG1, GSN, CCL3, SPTA1, CAPN12, GCNT3, RNF24, PTH1R, CAMK1, TFPI, RGCC, PRAMEF2, ANXA10, UBASH3B, CGB5, PRAMEF6, THOC3, HPS4, PCED1B, RASGRP1, TRAPPC6B, DUX5, LOXL1, SLC8B1, EPHA5, FOXS1, NIN, VWF, SERPINE1, MYH7, SCARA3, NFIL3, IRF2BP2, TUBA3D, CNIH3, SERPINA1, ITGA11, ATP6V1C2, TM2D1, CHST6, ST7L, PKIB, DNAJA4, ADRA1B, RBBP6, SNRPN, PRKX, NPR2, CPNE1, LONRF2, HAMP, CAV1, NOTCH3, MXD1, JSRP1, PALLD, RUNX1, ROR1, GRK5, CFD, ABLIM1, MTARC1, CHD4, CYP1A2, CARS1, WNT5B, FHOD3, CGNL1, RNPC3, CILP, CDH26, GRB10, RGS20, S100A2, PDLIM1, AFAP1, LGR4, TM4SF19, VASN, ETS2, RHOJ, ACER2, PDGFRA, FGF9, ZNRF3, DNTT, TCEA1, ZXDA, SH3PXD2A, HBA2, MUC1, LRRC17, KBTBD11, TRIM64, SLC16A2, YTHDC1, PRKACB, MAP3K5, DRC9, ZNF165, ABCC9, ABCC3, TLCD3A, COL8A1, MYT1, AFP, RBMS3, TET1, OSBPL10, CDK11A, MRAS, CNTN1, KRT75, FGF1, PRAMEF4, TNFAIP6, SORT1, RPSA, TMOD1, FUNDC1, FGD5, IPO4, SRM, NCKAP5, PLEKHG4, HSPB8, ARL6, F2R, CORO2B, LYPD1, MRPS18B, PGM5, DCPS, STRA6, ASS1, OLFML2A, ECM2, SLCO2B1, PRR4, SMOC1, NCOA1, KRT17, ATF4, TPM1, RFPL2, PDLIM7, RUNDC3B, MTHFD1, TIMP3, TPST2, RPS3A, ENC1, BMP7, TBL3, ADI1, TFRC, ARL14, B4GALT1, KRT74, MXRA8, FOXA1, CREM, ZFP36, CYP46A1, CD163L1, HSPA6, CA2, TUBE1, BHLHE41, CHMP4C, TCEA3, RASGRF1, KCNK6, CASP4, MB, BMF, GAS1, PTGER3, GRAMD1C, HFE, MOCS1, LGALS8, RGS10, PTP4A3, ERBB2, TIAM2, TARS1, ZCCHC14, NEFL, AKAP1, ANXA8, PDK4, TM9SF2, TMT1B, CACNB4, RGMA, SYNGR1, AIM2, NXN, PANX2, ADGRG5, CYFIP2, NF2, SLC25A42, UNC5A, HLA-A, ABCA4, TPM3, DHRS9, KLRD1, GUCY1A2, SLC27A2, PXYLP1, ZNF467, TTYH1, EIF1B, CCN4, SETBP1, TYRP1, KIAA1210, SH3GL3, SLC6A4, MAP7D2, S100A16, COL12A1, EXOSC5, GBP2, MOB3B, PIR, DNAH3, KREMEN2, ADAMTS6, KLRC3, IRX4, PDLIM3, DBNDD1, JADE2, MYO1C, ZNHIT3, HES4, BABAM2, KRT9, DDX59, METRNL, TGM2, PLCH2, GFPT2, RASGRP3, COL9A2, CMTM3, MPC1, MTFP1, PRAMEF10, CA12, C1QTNF1, KRT73, CALD1, TACC2, TRIB2, CMTM7, ACKR3, RFPL1, CKM, SERTAD4, OLFM1, GPX1, COMTD1, TMEM131L, KCNG3, DACT1, RALGPS2, MYOT, RUNX2, KRT72, ADAMTSL5, HSD17B11, S100A4, MAFF, PPIB, PDE4C, PRAMEF7, FCGBP, PRICKLE1, FAP, MAPK9, NLRP2, HOXD10, GCGR, KIR2DL4, COL24A1, NLRP3, ST3GAL5, FAM110D, FAM43A, MSMB, ANKRA2, GABRR1, PLA2G4C, ECT2, CPN2, NEDD9, MYL10, POLDIP3, SPOCD1, CAMK1D, DDHD1, GPRC5A
Column: 10020_2022_470_MOESM2_ESM.xls-Reprogrammed_Genes-TargetID
Caption: In order to determine if **2**  Additional file 2: Table S2. Microarray data

Genes (20): CST1, S100A9, MBD3L2, TH, MUC1, UBD, KCNK6, CYP4F11, KRT19, ZSCAN4, KRT73, GABBR2, ABCA3, NGEF, MSMB, OTOF, NEFH, TUBA3D, FGR, PRAMEF4
Column: 10020_2022_Article_470.nxml--Gene_symbol
Caption: a p-value ≤ 0.05. E2 alone regulated 756 genes, whereas 2′,3′,4′-THC alone regulated only 3**1**  Representative examples of the synergistic and reprogrammed genes regulated by the 2′,3′,4′-THC/E2 combination from the U2OS-ERα microarraysFold changeTUBA3DOTOFKRT19PRAMEF4THGABBR2MSMBNEFHZSCAN4MBD3L2ABCA3FGRK6IRS3CYP4F11MUC1S100A9KCNK6CST1UBDNGEF

Paper: PMC9036729
